Paper: PMC10728085
Source: Rummagene, which extracts columns of genes from supplementary tables. Genes are given as human symbols even where the study used another organism, and not in the table's order.

Column: 41598_2023_49601_MOESM1_ESM.docx-2-Label
Caption: EBC from patients, and compared them with the corresponding profiles of healthy subjects. Figure **S1**  Supplementary Information
Genes (45): PTGR2, ADH6, PGA3, CYP2E1, LDHA, PTCHD3, CYP1A2, LDHAL6B, ADH4, FOS, DECR1, PKM, CSTB, CTSD, ENTPD1, ADH1B, CAT, LDHB, ADHFE1, LDHC, ALB, MBD2, SSB, ODC1, PLA2G1B, BGLAP, PKLR, AVP, ACHE, GPD1, COQ6, ADH7, CYP3A5, ADH5, LAT2, LDHAL6A, GCG, PC, ABHD6, TARBP2, ALPI, ADH1A, CYB5A, REN, LPL
